Paper: PMC12145947
Source: Rummagene, which extracts columns of genes from supplementary tables. Genes are given as human symbols even where the study used another organism, and not in the table's order.

Column: JNE-37-e13476-s004.xlsx-STable5_GeneTracing_all_constan-GeneSymbol
Genes (206): ABCA1, ABCC5, ACSS2, ACTR3B, ADAMTSL3, ALPK3, ANK3, ANO5, ANTXR2, API5, ARFGEF1, ARHGEF10, ARHGEF26, ARID4A, ARSK, ARV1, ATG16L1, ATL2, ATP11A, ATP5F1C, BCAR3, BCAS2, BLTP1, BPHL, BRD7, BTBD8, CACNA1D, CAMK2G, CAP2, CAPZA2, CASP8AP2, CDC27, CDK12, CEP120, CEP192, CLIP4, CNPY3, COG6, COL15A1, COL5A1, COL6A3, CPSF3, CSMD3, CTPS2, DGKK, DHCR24, DHX29, DHX57, DOLPP1, DPH5, DST, DVL1, DYNC2H1, EEF2K, EFR3A, EIF3F, EIF4A2, ELP1, EMC7, ENTPD1, EPS8, ERCC8, FAM135A, FAM168B, FARP1, FERMT2, FIP1L1, FN3K, FNDC3B, FREM1, FYCO1, FYN, GALNS, GAS2, GCLM, GEMIN5, GRAMD1C, GRIP1, HEATR5A, HECW1, HEPACAM, HTR2C, ICMT, IMPACT, INTS14, INTS4, INTS8, ITCH, ITSN2, JARID2, JMJD8, KIAA0319L, KIF5C, L3MBTL3, LEMD3, LGALSL, LGI1, LRP1B, MAP2K2, MAP4K3, MARCHF6, MBTPS2, MCF2L, MDN1, MRC1, MRPS35, MTMR4, MYCBP2, MYH9, MYOM2, NAA35, NADSYN1, NAE1, NCAM1, NCBP1, NOC3L, NPAS2, NPR2, NRDE2, NUP153, NUP54, OSBPL5, PABIR2, PARN, PARP1, PARP8, PDE9A, PEPD, PI4KA, PLA2G15, PLEKHA1, PLEKHM2, PMS1, PNPT1, POLR3B, PPFIA1, PPP4R1, PRPF38A, PSEN1, PTPN21, PTPRA, PTPRM, RAB32, RABGGTB, RAD1, RAD54L2, RALGPS1, RAP1GAP, RARS1, RBKS, RERE, REV1, RGS6, RPL35, RRN3, RYR2, RYR3, SAFB, SCFD1, SDC4, SF3B1, SH3D19, SIPA1L2, SKIC3, SLC15A4, SLC25A30, SLC9A7, SMARCE1, SMU1, SORCS1, SP3, SPTLC1, SRRM1, STARD9, SYNE1, TAF1, TBC1D9B, TECPR1, TECPR2, TGFB3, TMED5, TMEM175, TMEM87A, TSC2, TSLIG3B, TSPAN12, TTC14, UBR5, UNC79, URB2, USO1, USP20, USP34, VPS13D, VPS35, VPS8, WASL, WDFY3, WDR19, WTIP, WWP2, XYLB, YPEL2, ZBTB49, ZC3H18, ZDHHC20
